Paper: PMC10339102
Gene lists read by software from the paper's tables and supplementary files (Rummagene). Names were converted to human gene symbols, whatever the organism studied; row order is not kept.

Column: JCMM-27-1988.pdf-37-Gene
Genes (11): BRCA1, UBA52, H2AX, PXN, PLCG1, SKP1, GRB2, HDAC2, CDC42, PIK3R1, NR3C1

Column: JCMM-27-1988.pdf-37-Gene_1
Genes (11): RELA, RPL28, RPS29, SMAD2, RPL13, SUMO2, RPL14, MDM2, BTRC, PML, RPL37

Column: JCMM-27-1988-s001.csv--Unnamed_1
Caption: a total of 75 of 1176 matched genes were identified as candidate targets (Table **S2**)  Table S2  Click here for additional data file
Genes (1153): DAB2IP, IPCEF1, MAN1A2, AAK1, IQANK1, PARVG, TMEM154, ZNF441, CREB3L2, AMER2, SUMO2, ARK2C, FGD3, RAB14, E2F2, PAG1, ST8SIA5, LANCL3, RORA, ATRIP, ALDH2, FRMD1, TREML2, CABLES2, ACTR3C, NSD2, ATXN1, BCAS4, LZTS1, ACVR2B, AARS1, QSOX2, MELTF, SKI, DNHD1, EPHB6, SLC60A2, MATCAP1, LMOD1, MCF2L, ZNF341, ZNF776, PEAK1, SCN4A, CDH11, HDAC11, PAX2, HERC4, ZSWIM8, MMS22L, BLACAT1, XPC, ANKRD26, HIC2, LIN28B, TMT1A, CPAMD8, KNOP1, SLC5A3, ADPRHL1, YIF1B, CCDC32, ZYG11B, MGAT3, CIITA, BMPR2, GPATCH8, ATXN7L3, ZNF140, PSD4, IL1R1, GABRG3, MAP4K2, CMC2, CCDC69, RASSF4, KCNJ6, EIF2AK2, ARHGAP35, SLC22A23, ZNF211, ASB1, REV3L, CFLAR, BEND3, HGH1, HAP1, TRIM66, KCNC3, SYNGAP1, ADAMTS12, ADD1, MYB, CDH16, HEG1, NUP93, LMTK1, CCNF, ADAM10, FGF2, TNFRSF18, CLCN5, LARP1, SHANK2, PALM, TMEM135, IBA57, PLXDC1, HPS4, NBPF3, L3MBTL1, PPP1R12B, LIMD2, C19orf25, MAFK, RASAL2, MAP2K6, ZNF627, USF2, TCF21, DGKI, ITPRIPL2, LRRC27, CD209, NHLRC2, ZSWIM5, FUT3, RICTOR, SLC1A2, PGM2L1, IRGQ, TNS1, SAMD12, SLC35D1, LYRM4, TCF4, CRAMP1, JPH3, ADGRG1, C4orf50, NAA40, HAPSTR1, CDH4, LZIC, KSR1, NWD1, MTARC1, ANKRD11, STOML1, AFF2, ARFRP1, VPS13C, KIF3C, CHAT, MANSC1, TRABD2B, PARP11, HPCAL1, PML, STX6, FGF13, H6PD, ELK1, LIAS, MFGE8, CHD2, OLFML2A, ZNF30, ZNF793, GNB5, CDKL5, APLP1, RBMS2, FOSB, AGO1, ZNF746, USP10, TINCR, PLCG1, HIC1, DEPDC5, MICAL3, DIS3L2, RPH3A, VGLL3, FAM204A, SLC25A3, UBXN7, AGFG2, AMPD2, PER1, FBXL18, STK40, ATXN2L, SOX10, MED1, SEPSECS, RAB5B, NR2C2, GNG13, ZNF727, KIAA0930, KIAA1614, CHMP1A, GGA3, LGR6, AK1, LRRK1, CFAP263, DICER1, DGKH, VANGL1, IGDCC3, KYNU, DENND6B, DACT3, IRAK1, CENPB, ELL, PRICKLE3, CRTC3, CLDN19, MYO18A, LYNX1, TRIM24, CLPB, HSH2D, CAPRIN2, LAIR1, GUCY1A2, SFT2D2, NFAM1, DENND1A, SLC46A1, SSR1, KCNN3, MAPKAPK5, SYP, TNRC6B, MMS19, ENTPD7, DEXI, CLK3, RRP7A, KSR2, FRK, MTCL2, OTOG, SLC37A2, GPR161, CALN1, SMPD4, WDR62, GDF11, ZNF587, NR6A1, COL11A1, ALPK1, UBA52, GVQW3, MMACHC, MAP3K13, HS1BP3, RNF217, IPO4, AP4S1, ADARB1, CBARP, KCNH3, BTRC, GRIP2, NF2, ZNF490, DBT, PRX, ZNF500, PLA2G6, ZNF544, WNT7B, TRPM3, ARHGEF4, FBXO41, ASPNAT, RTL8C, CHFR, ADCY7, RPAP2, PACS2, PTDSS1, NFATC4, GREM1, MEAK7, SSH1, SHISA7, NUPR1, FRMPD3, OSBPL8, PGM3, HOXC12, IKZF4, EFNA3, N4BP3, TMEM63C, PIDD1, PRRG4, BAK1, TIMM22, SYNE2, FAXC, ZNF264, KDM3B, CABLES1, VPS53, ZBTB16, PPP2R2B, GRWD1, MROH7, ACVR1B, ZNF619, ZNF347, SOX11, BCAM, ICOSLG, OTUB2, EFR3B, FOXL2NB, RELA, TCEANC2, GNA11, CCDC80, NKD1, MRC2, PDK2, TTC7A, ZNF527, P2RY2, CORO2A, ADCY1, TPCN1, LYRM7, KIRREL1, ALX4, NKAP, GDF7, PRICKLE2, TBC1D22A, RNASET2, PIAS2, LONP2, PANX2, MED28, TMF1, SLC7A1, MKNK1, NXPE3, AQP12B, DGCR2, GRAMD1B, MPRIP, YY1, NECTIN1, BTBD2, FHIP2B, POU6F1, SEC31B, SYPL2, ZNF791, FIGN, RMND5A, COA1, MAPK4, GCC2, KCNB1, NRP2, CCDC141, DIPK2B, KCNC4, BBS1, KCNIP3, MOB3B, MTA3, PAIP2B, CASTOR2, SLC25A23, MAP3K9, CD74, SUGT1, INPP5F, TMEM266, URM1, RIN1, GNAT1, KIDINS220, ZNF426, HECTD4, MED29, ATP2B2, RNF215, CBX5, SLC16A2, LILRA2, H2AX, SLIT1, NANOS1, TNNI1, LNPEP, PPARGC1B, TMEM175, KCTD13, LCORL, HOXD12, KCNC1, SYT7, RAB30, FAM53A, PEDS1, NIN, SMIM10L2A, MTHFSD, FRMD5, TMEM229B, NCS1, BDH1, EPN1, TGOLN2, LRCH3, USP8, PLLP, LIMD1, ADAM22, SARM1, SLFN5, KRR1, TUG1, FHIP1A, ZNF552, TRHDE, USP46, NTPCR, AGO2, R3HDM4, KREMEN1, DDI2, CDC42BPB, SCO1, CHRND, MGAT4C, ZNF483, ACTN4, FAN1, SAXO1, SHANK3, YOD1, MED24, KCNK3, IRF4, GARIN1A, FLOT2, KCNH8, CDS2, TDP1, ETHE1, PAK6, ENPP1, ZNF621, CRACR2A, NNT, CAPZA2, GRB2, ATP11A, RBM28, PYGB, VLDLR, ZNF229, CDH23, PANK2, TBC1D16, FOXM1, CACNG8, ARL10, CEP78, ZNF573, SLC4A8, ACSL6, CBLB, RTL10, LSMEM2, FSTL3, C3orf70, TNK2, CCNJL, C14orf132, KCNAB2, SMC1A, MOGS, GIPC3, WDR12, SLC39A3, ABCA2, DCX, SIRPB1, TMEM168, TSPAN14, PHF3, CACNG5, ZNF844, SOD2, DSTYK, UPB1, NOVA1, PHC3, KCTD15, CYB5R5, FAM199X, TMEM201, SRGAP1, SERF2, AP5Z1, NPLOC4, MAP3K4, LTBP2, PLEKHM1, TANC1, NHEJ1, DNAJC10, KMT2A, VAPB, USHBP1, GMEB2, PTPRZ1, TIGAR, CRTAP, ZDHHC18, TRAPPC9, SPATS2L, MAP4, AP3B2, KATNAL1, ZPR1, ZNF704, CDK5R2, PERCC1, RAD9A, SBK1, ZBTB37, MAFG, DIPK1C, ZNF592, NAP1L1, CREBRF, STUM, DHH, ZNF546, KCNK12, CPA4, REPIN1, LRRC3, SZT2, CD180, FAM193B, ZNF740, ATF6, PDCD4, TANC2, INPP5B, ZNF76, DISP1, CORO1B, ACVRL1, KLC1, PTCD2, DUSP28, TOP3A, AP5M1, TRIM72, MBD3, NR3C1, CYP20A1, MECP2, IMPDH1, TFAP2B, MAPKBP1, CHRNA4, TSPAN11, WWC1, BCL2L11, DCUN1D5, ANKRD33B, SCN11A, PTCH1, TRIM67, GRK3, RAB3D, ONECUT2, GPR26, BRCA1, LPP, BIN3, SLC25A26, IL17RA, SDK2, ENGASE, ZNF578, HMCN2, TRIM44, CCDC71L, LRPAP1, MAP3K20, JAKMIP3, CASP10, INO80, ZNF431, OTUD7B, HDAC2, ZFYVE16, ADARB2, CDKN1A, SCN3B, TOR1AIP2, HNF1A, GNB1L, BSN, SH3GLB2, ZBTB4, ACO1, C6orf89, ZNRF3, TFCP2L1, VAC14, MTMR2, MYH11, QKI, SNTN, TPPP, USP6NL, UMODL1, SCARF1, FOXK1, ZNF275, LHPP, ARID3B, MRPL42, TRDMT1, ACRBP, TRABD, IVD, TAF8, GATD3, SLC35F6, TUBB3, SYT16, GPR35, CRHR1, MPLKIP, ZNF891, UBXN2B, MFSD8, LARS2, DTWD1, MYL6, STXBP4, RPL13, GDPD5, IPO9, DDX25, TNFRSF13C, MANEAL, PFKL, BAIAP2, SLC7A6, PCYT1B, PLXNB1, SACK1G, SLC43A2, MIGA2, CACNA1E, CEP43, ST3GAL3, GLIS2, PLXNA4, MDM2, SFXN2, BORCS5, OR1I1, CDC42SE1, MGAT4A, USB1, FAM20B, NUDCD3, MARVELD1, SEMA4B, THRB, SKIC2, POU5F2, SP6, TFDP2, DCANP1, ARIH2, PPIL2, AJAP1, GRM4, ITGA5, ZNF445, GNS, CNTROB, COL26A1, IFT54, MIER1, SKP1, SLC45A4, FGFR1, C1orf226, ABCB8, CHST3, IRF6, CBL, SELENON, SH3TC1, MYOZ3, DAGLA, FZR1, OSBP2, SMIM14, EVC, CAPZB, NPFFR1, ZDHHC24, IYD, ABI2, TAOK2, ZNF268, GAB4, GTPBP10, RNASEH2B, SPI1, LRIG2, SEC24D, MDM4, XKR7, USP15, LZTR1, RUNX2, HOOK3, KLK4, NTRK2, IL16, TMEM222, PXN, AGBL1, ARIH1, ASB6, ZNF439, RAB15, STAT2, HHIPL1, FMNL3, PHF24, TNFRSF8, DTX3L, ZNF772, STARD8, ANK2, NDUFV3, CELF5, CLEC16A, CHRNB2, MARK4, VKORC1L1, IRF5, DTX4, GATAD1, SLC9A8, GOLGA7B, CAMK1D, STRADA, TPM3, KIF1C, MINDY2, ZNF774, HDAC10, SLC11A1, COL20A1, NSL1, ATP8B3, ZCCHC24, ESPN, SV2B, PCDHB13, TMEM119, SMG6, FEM1A, RBM38, SLC24A4, C19orf12, GRK5, HIPK2, TMEM8B, UCK2, MUC4, CACNB3, DAAM2, EIF4EBP2, KLHL30, LPXN, CTDSPL2, ADAM19, RPS6KA5, GALR1, KIF6, CEP41, SYNPO, GYS1, CLSTN2, L3MBTL4, TM7SF2, SORL1, SLC30A6, RADIL, STK35, CD99L2, FBXO28, GFAP, SRRM4, GABRG2, COX10, ITPRIP, AGAP2, EXD3, TRUB2, CMKLR1, CSNK2A1, CACFD1, MAP1LC3A, ZNF180, MDGA1, HOMER2, APOB, NDUFS1, KCTD16, RPL37, DISC1, GALNT10, ZNF763, LILRA1, ZNF525, VWA5B1, UBE2R2, LRRC57, WIPF2, DAPK2, DYRK1A, TTPAL, ZBTB20, KLF12, APC, INSYN1, EXOC7, GAN, NTRK3, UBE3D, RPS29, CNOT3, ANXA11, DUS4L-BCAP29, TCAF1, IFFO2, EML6, EIF5A2, SRRM3, USP22, PIK3R1, PEX26, TFE3, NFATC1, ZNF875, IFT22, SPOCK2, DENND1C, SPG7, CUX1, METTL2A, TRIM56, VSIG10L2, TAF1C, PURA, NCBP3, GCK, NSMF, APC2, SPNS2, PLPPR1, TENT4B, ZNF468, KCNT1, NOM1, RAB19, TMEM132C, MRPL19, ABCG8, POLR1A, SLC8A1, ZDHHC3, VSIR, PCCB, LMX1B, SNPH, IL6ST, FLNA, ZBTB8A, ADGRF3, AFAP1, TRPM4, DBNL, DNAJC15, TMEM164, ERC1, CYP27C1, CNKSR3, SMAD2, YIPF6, WBP1L, NFIX, RASL10B, MED22, EPHB2, RNF130, SC5D, LIFR, NDUFA9, XCR1, GRIK3, SLC25A37, SREBF2, OPRD1, CCDC120, ZNF696, TXNDC2, KIF13B, LILRA6, PACS1, RNF187, MPZL1, LIPG, QSOX1, EPS8, RNF41, TRANK1, RGL3, MRPL30, SLC35E3, NDST1, HEMK1, UTP25, NSUN3, SPOUT1, PHF6, ZBTB25, KDM2A, GARIN5B, RAD9B, TSPAN18, CEP290, ZNF625, ZNF814, PCDH9, SHE, CCDC85C, RNPEPL1, IFT172, DOCK9, KMO, MAMDC4, TOB2, GNL3L, AGPAT3, INKA2, ZNF461, LLGL2, ZNF141, PRKAR2A, C15orf40, FBXO25, SF3B3, CELF1, CTTNBP2, NLRC5, BICDL1, PDZD7, FN3K, DMTN, ADGRL3, SLCO2A1, ITPKB, LRRC58, SCN1A, PEX19, RYR1, DGCR8, RUBCNL, NRDE2, SH3TC2, KCNJ5, LRRC7, FOXN4, PGBD5, SVOP, ACSF3, ZNF26, AIF1L, ANKRD52, YKT6, HDGFL2, C19orf47, FOXO3B, OR2AT4, POLH, ST3GAL2, CLOCK, METTL2B, GAS2L1, ABCC8, NKAIN3, TMEM106B, LAS1L, TIMM17B, ULK2, MYO19, ZNF37A, TEAD1, POU2F1, ASPH, HEBP2, NADSYN1, GMPPB, FTO, OPRM1, OR10H5, JPH1, PSME3, PACSIN1, TPST2, USP6, CDC42, ZNF557, CACNA1C, HDAC7, GRIN2B, CXCR5, FAM76A, SPRED3, RPL28, SLC6A19, FZD4, PGAP6, MSI1, PCYT2, RPL14, PALM2AKAP2, FLRT2, TAGLN, GAB2, CYBRD1, WNT3A, TTF2, SACK1F, PTPN23, CLN8, WDR27, TTC7B, CRYBG1, FBN1, ANKS1A, ENDOV, ZNF655, CDK18, CREB3L1, NFIC, ASXL1, ZFAT, LSM14B, CAVIN1, ATF7, ZNF559, SSTR3, JPH2, ZNF283, RASAL3, FIGNL2, CYBC1, RAB11FIP5, MRM2, DOC2B, ACOXL, GADD45GIP1, SACK1H, CISH, TMED3, MRRF, SNX29, TMEM18, SCRG1, RGMA, LLPH, ACADVL, DISP2, MRGPRE, SAMD14, INTS3, DSE, ITGA1, PNKD, ZNF737, AP3S2, CPLX3, FAM53C, ARSI, DDHD1, ATCAY, KIF21B, SDR42E1, WDFY2, ST3GAL1, CRTC2, SPRYD4, ORAI2, PVR, DYNLL2, FAM177A1, MAS1, NOPCHAP1, MROH5, RAD51D, NOVA2, PLEKHA3, PLEKHH3, RASA4, ADGRA1, SLC5A10, ZNF629, LMLN, GRAPL, RPS15A, UBE2D4, STK24, KCNJ9, LMCD1, INTU, ALPK3, NABP1, CSRNP3, MTPAP, NCKAP1L, ADAMTS10
